Paper: PMC13661584
Source: Rummagene, which extracts columns of genes from supplementary tables. Genes are given as human symbols even where the study used another organism, and not in the table's order.

Column: v1.xml-Table_2-Gene_name
Genes (20): ACTB, APOA1, APOB, CD36, FABP1, FABP2, IL6, LOC102723407, MTTP, MUC2, SLC15A1, SLC27A4, SLC2A2, SLC3A1, SLC5A1, SLC6A19, SLC7A1, SLC7A7, SLC7A9, TJP1
